Source: Rummagene, which extracts columns of genes from supplementary tables. Genes are given as human symbols even where the study used another organism, and not in the table's order.

Genes (15): APC AXIN1 CTNNB1 DDB1 EP300 HES1 HIF1A HSP90AA1 NEDD8 NOTCH1 PSMD3 RBPJ RBX1 SKP1 SRC
Column: main.nxml-Table_7-Ligand

Genes (17): APC AXIN1 CREBBP CTNNB1 EP300 HDAC1 HIF1A HSP90AA1 ITGA3 ITGA5 ITGB1 NEDD8 NOTCH1 PSMD3 RBPJ RBX1 SKP1
Column: main.nxml-Table_8-Ligand

Genes (8): AURKA AURKB CASP8 CDC26 CDC6 EXOC8 FADD GMNN
Column: main.nxml-Table_9-Ligand

Genes (9): CREBBP CTNNB1 EP300 HES1 HIF1A HSP90AA1 NOTCH1 RBPJ SRC
Column: mmc1.docx-0-Gene

Genes (10): CREBBP CTNNB1 EP300 HIF1A ITGA3 ITGA5 ITGB1 NOTCH1 PSEN1 RBPJ
Column: mmc1.docx-1-Gene

Genes (5): AURKA AURKB CDC20 CDC6 GMNN
Column: mmc1.docx-2-Gene

Genes (8): APC AXIN1 DDB1 GSK3B NEDD8 PSMD3 RBX1 SKP1
Column: mmc1.docx-3-Gene

Genes (8): APC AXIN1 HDAC1 HSP90AA1 NEDD8 PSMD3 RBX1 SKP1
Column: mmc1.docx-4-Gene

Paper: PMC11612344
